Gene lists read by software from the paper's tables and supplementary files (Rummagene). Names were converted to human gene symbols, whatever the organism studied; row order is not kept.

Genes (19): BMP1, BMP2, BMPR2, IGF1, LRP5, NOTCH2, PTK2, RUNX2, SATB2, SLC39A1, SMAD5, SMAD7, SPAG9, TLR4, VEGFA, WNT10B, WNT2B, WNT3A, ZEB2
Column: fcell-09-646032.nxml--Competing_mRNA
Caption: shown to play a crucial role as ceRNAs in promoting osteogenic differentiation of hBMSCs (**Table 1**)  lncRNAs and their miRNA targets and competing mRNAs involved in MSCs osteogenic differentiationSPAG9PTK2β-cateninNotch pathway genesLCoRSATB2RUNX2OSXTLR4BMP2IGF1RUNX2; OCNSLC39A1SMAD5SMAD7WNT2BLRP5WNT10BZEB2WNT and MAPK pathways genesWNT3ABMPR2BMP1NOTCH2VEGFAFoxO1

Paper: PMC8063120
